Paper: PMC11090940
Gene lists read by software from the paper's tables and supplementary files (Rummagene). Names were converted to human gene symbols, whatever the organism studied; row order is not kept.

Column: 11255_2023_Article_3907.nxml-Table_1-Genetic_defect
Genes (18): SGPL1, C3, CFH, IL6ST, SMARCAL1, VPS45, CFB, CD46, AIRE, CFI, CD81, DNASE1L3, WAS, FOXP3, THBD, CD19, RAC2, PRKCD
